Paper: PMC12086567
Gene lists read by software from the paper's tables and supplementary files (Rummagene). Names were converted to human gene symbols, whatever the organism studied; row order is not kept.

Column: mbc-36-ar62-s002.xlsx-Sheet1-Gene_Symbol_2
Genes (836): UQCRC2, LGALS1, EFEMP1, RAB2A, SF3B2, HSD17B10, MRRF, RASIP1, RPS9, MCM7, ATP6V1C1, FLNB, NDUFS3, ERLIN1, ILF3, HNRNPR, P3H3, ENO1, S100A10, NSUN2, TEX10, PSMD6, XPO1, HSD17B4, CAV2, FAM120A, HDAC1, RBBP4, FTSJ3, RCN2, PRPF31, CPSF6, U2SURP, RTCB, RPL27, HNRNPCL2, CAVIN1, IFITM3, HBA1, CHPF2, TMEM33, NDUFA9, EIF3C, SUB1, DDX50, ALYREF, DARS1, RAB6A, RPL36AL, RPL32, JAK1, PRPF8, OAT, DNAJC10, ZW10, H1-10, IGL, UTP15, RAN, THRAP3, DNAJA1, RPN2, TUBB2A, PLP2, LOC102724594, COPE, RPS3A, CAMK2D, THBS1, PSMD3, H1-1, EIF2S3B, RPS7, THOC2, MYH9, ANXA2, CD2BP2, PHB2, GNAI2, RPL28, PDIA3, TMEM80, RAB13, DOCK9, LARS1, RALA, MTMR10, EEF1E1, RPL13, GSTK1, CDC40, GATAD2A, TAOK2, CHD3, ATRX, EEF1D, CDC5L, ACTG1, CLTC, SPTLC1, NOP56, HSP90AA1, RPS6, NUBP2, COLGALT1, CNDP2, RPL18A, RPL35, CCT5, PRDX3, ACAT1, RPS26, RBM14, ERO1A, APMAP, RANBP2, BUB3, ANXA1, GNAS, VAPB, KARS1, LMNB2, CCT2, FASN, AQP1, TPR, FAHD1, TLE2, SRRT, GIMAP1, UFL1, RPS8, DSTN, PI4KA, AGK, ACAD9, RPL14, PRDX2, C4A, RRAS, DDOST, MYL6, RPS2, RAB10, RPS14, FIP1L1, CTNNA1, CFL1, RTRAF, KHDRBS1, FKBP3, TMT1A, SRPRB, SLC25A3, ATP5PO, HNRNPA3, VCP, SNRPB, RPL12, GMPS, DCTN2, LMNB1, MMRN1, GNL3, UBE2D2, THOC3, PSMC1, AP3B2, EIF3D, MTDH, PPP1CA, SRRM1, RAB5A, EIF1AX, YWHAE, PSMD1, COMT, PCBP1, HNRNPH3, SDF2L1, RAB3B, KIF5A, SSR4, DNM1L, HNRNPF, SPTAN1, THBS2, SIN3A, P3H4, SLC25A1, MTHFD1L, LONP1, CRNKL1, SNRPD2, MSN, GPX8, RAB1A, RPS15, LDHB, SLC25A6, DHX15, MTA2, TGFB1, AP2B1, COPG1, MRPS28, TRIP12, ESYT2, GIMAP4, PSMA4, RPS20, EIF3G, TMA16, RAC2, HNRNPD, SMARCC2, OCIAD2, RPL26L1, AP1B1, CDC23, IFI16, CHD4, VWF, CCAR1, CPSF7, HSP90AB1, PRXL2A, ERGIC1, PSMA1, CDC42, BUD31, SFXN1, DNM2, WDR43, PSMB8, SUMF2, RBM25, RPS11, MRPS27, TUBB2B, NOL6, PSMA3, EIF3K, PABPC1, RAB1B, UBTF, HDAC2, HSDL2, NUDT21, ITGA5, ZC3HAV1, RAB35, PSMA7, RPS13, TUBA1C, NFIC, SSBP1, TUBB4A, RPL21, DES, SND1, RPS16, SRSF1, FAM32A, PNN, PSMC6, CSNK2A1, SRRM2, SLC25A5, RPLP2, NDUFA5, IQGAP1, SAP18, TMX3, UBA52, CCT4, TOMM22, BMX, ATP5F1B, CWC22, OGDH, EHD4, RPS4Y1, NR2F2, IDH2, CLU, ITGB1, NOC3L, RPS23, ACTN4, RPS19BP1, FN1, IPO5, GNB2, H4C1, TSLIG3A, RPL30, PCYOX1, SMARCC1, HNRNPA0, ATP5F1C, TOR1A, MATR3, H1-2, SSRP1, FLNA, TRIM21, PKM, SFPQ, RPL22, DYNC1H1, RPL35A, HNRNPL, PSMB3, EZR, COL4A2, HNRNPC, PSMA8, TUBB4B, PLOD2, RALB, FERMT3, RBM17, DPM1, MCM4, LUC7L3, PON2, HNRNPAB, CALU, NES, SYNCRIP, POR, PRPH, DNAJB11, CSNK2A2, VDAC2, HYOU1, DNAJA2, MYO1C, DDX23, SRSF8, NT5DC2, THOC6, RPL23, TOR1AIP1, TIMM23, RPS18, TMED10, HNRNPA2B1, PLOD3, PROCR, SLC3A2, OPA1, ALDH2, PSMD2, CHD1, TGM2, PSMB1, SRSF6, PTBP1, DDX3Y, EHD2, ARHGEF7, H2AC12, CCT7, HABP4, ATP5F1D, SNW1, NOP58, TJP2, TUBB6, NAT10, IGF2BP1, RPL36, PSMC3, NOP16, HADHA, RPL18, DYNLT1, TNPO1, RPL7, FNDC3A, MVP, RPL24, MGST3, RPL7A, NELFE, H2BC9, XRCC5, ARCN1, ACSL3, MLEC, SH3BP4, TRAP1, FAU, HSPA9, CHERP, HSPA1B, MAP2K1, XRCC6, HNRNPA1, ARL1, MYL12A, TCP1, GPX1, NAP1L1, SEC11A, SDF2, AP3B1, ESYT1, CTNNB1, PYCR1, PSMD5, AHNAK, UPF1, NIF3L1, PSMB5, SLC25A13, MMP14, SRSF10, KPNA2, H3C15, CAVIN2, RPS15A, EIF3I, SNTB2, NUP93, STAT1, MTA1, BGN, BPNT2, STOM, PDIA4, KTN1, TLE3, MCM5, TUFM, PSMB7, MOGS, KRTCAP2, EIF4G2, C3, HNRNPA1L2, PLBD2, DDX1, TUBA1B, CYB5R3, PC, RHOG, SF3B1, PRKACA, PECAM1, HNRNPK, SLC25A11, LMAN2, RAB7A, HSP90B1, FMR1, EIF4A2, GAPDH, NOMO3, ACTA2, TAF4, RPL3, FLOT2, NCSTN, RUVBL1, DDX6, USP39, HSPA1L, RPS27, ATP5PB, RPS24, PIP4K2B, SRSF11, NUP160, HMGA1, PSMA6, RPLP0, PCNA, VPS35, PLOD1, EIF4A1, RRS1, NRAS, MBD2, SAR1A, NOM1, NHP2, TSPO, SRP72, NCBP1, RPL29, PUF60, DDX3X, POLR1F, RPL10A, ACTR1A, TUBGCP2, ISOC2, SUN2, RPS10, LMAN1, RARS1, RPL23A, DDX17, FXR1, MRPS35, CCT3, RPS19, CTNND1, FNDC3B, ERLIN2, SSR1, FRG1, PCBP2, GFAP, INA, EIF3H, USP10, RPL15, RAB5C, ANXA5, EEF1G, IPO9, RCN1, ATP5F1A, ATP5MG, AKAP9, DHX37, PPIB, SDHB, RPL37A, CCAR2, HSPB1, DDX52, EFTUD2, SRPX, SNRPA1, PRPF38A, AP2A2, ERAP1, MTHFD1, NSRP1, PYGB, HP1BP3, PLEC, HSPA5, TOP1, RACK1, CRIP2, KPNB1, RBM22, TMEM43, ATAD3A, PIP4K2A, DHX38, HSD17B12, HNRNPH2, CKAP4, RPL10, IKBIP, IGF2BP2, DDX21, SNRPE, SRSF9, SRP68, PSMC2, ACADVL, G3BP2, MED19, NDUFS8, CGNL1, MYO1D, CLIC1, SNRPD1, TUBGCP3, LACTB, SERPINH1, COPB1, TOP2B, RPL4, HSPA8, TUBB, EEF1A1, EIF3F, ATP5MF, PSMA5, MAGOH, RRBP1, SNRPD3, TJP1, GLS, TOR1AIP2, SF3B3, THOC1, QPCTL, HIP1, RAB3A, AP2A1, G6PD, RPL9, RPS4X, CEBPZ, PRDX6, FLOT1, MTA3, EIF3B, EEF2, MYOF, SART1, CHCHD3, RARS2, RPL8, LAMP2, ARHGAP17, MFAP1, RPL10L, ACOT9, CCDC124, SMARCE1, PSMB2, C19orf53, NDUFA10, GIT1, ZNF706, SERBP1, SRSF5, PRPF19, IARS1, RPS3, PAXBP1, EXT2, HMGN2, PPIL4, DDX46, LRRC59, DNAJB4, PRPF40A, SCARB2, GTPBP4, RALY, KLHL7, PABPN1, RPL27A, RBM8A, PSMB4, MRPS23, CAAP1, H2AZ2, TXNDC5, SPTLC2, RPLP1, EPRS1, KANK2, NDUFS2, RPL31, PRKDC, TMEM126A, BCLAF1, TMPO, TOMM40, NDUFV2, VAT1, RAE1, CDK11A, PSMB6, NDUFS1, PPP2R2A, RELCH, OSBPL8, ACSL4, MRPL9, NUCLEOLIN, CCDC47, RPN1, PRPF6, DNAJC3, TRA2B, PTRH2, U2AF2, VAPA, CCN1, RPSA, NPM1, HADHB, RRAS2, DDX5, RAB2B, SNRNP200, HDLBP, OXSM, TPP1, HHIP, MAP1B, SLC25A10, RPL19, NPEPPS, AIMP2, RBMX, EPB41L3, PGAM5, VIM, NUP88, MRPL49, ECI2, ELAVL1, FOCAD, ALG1, HNRNPU, ACIN1, LMNA, ACTR1B, DHX9, VDAC1, KIF5B, H1-5, RAB18, EIF4A3, MMRN2, PSMC5, PSMD12, CAPN1, ERBIN, ITPR2, ANPEP, IGF2BP3, GNG12, SF3B6, NXF1, GANAB, RAB11B, PTPN14, RPL26, SLC25A4, RPL6, DDX39A, AQR, RPL17, CCT6A, HSPA2, USP7, RBBP7, LRPPRC, C11orf98, EIF3A, RPS17, TRIM28, SRSF3, MYH10, FBL, C1QBP, UQCRFS1, CYFIP1, DAD1, IMMT, EXOC2, VDAC3, ATL3, RPL5, SRSF7, LUC7L2, ILF2, SRPRA, DHX30, PDLIM7, PYCR2, TARDBP, SEC63, H2BC3, RPL11, ARF4, P4HB, RAB5B, PHB1, IMPDH2, NRP1, EEF1B2, YBX1, PLS3, PSMD11, HSPG2, AGPS, ALDH18A1, HMGN1, RAB32, YBX3, MANF, PRMT1, PLGRKT, DRG1, TMEM109, GATAD2B, NONO, NSDHL, MACROH2A1, SSR3, PRDX1, RPL38, CALR, RBM39, PSMD14, AAR2, HSPD1, LDHA, GLYR1, TIMM50, THOC5, HNRNPM, UGGT1, ENO3, ACOT7, CTNNA3, SNRNP40, PSMC4, PDIA5, AP1M1, SRP14, RPS25, CAV1, SMCHD1, CANX, FKBP5, PSMA2, ARF3, PUM3, HNRNPH1, DNAJC13, PDIA6, TFB2M, CAND1, AHSA1, RPL22L1, STOML2, DDX39B, MYBBP1A

Column: mbc-36-ar62-s002.xlsx-Sheet1-Gene_Symbol_3; mbc-36-ar62-s002.xlsx-Sheet2-Gene_Symbol
Genes (950): ITPR2, ACTR2, NONO, HPS3, BUB3, RRP12, ATP6V1A, IMMT, RPL30, SF3B2, HSPA9, PSMC3, MYO1C, NDUFS3, DDX3X, EZR, SPCS3, LRPPRC, ACIN1, H1-10, RRAS, MTDH, NSRP1, CLIC1, EIF3G, CCT3, YARS2, EIF4A2, MYH9, NDUFS7, SNTB2, EIF3D, FLOT2, IGF2BP2, PABPC1, TMED10, ESYT1, HNRNPK, COMT, CCT2, RELCH, CKAP4, ACTR1A, ARPC2, DNM2, FRG1, CNOT1, NELFE, ARF3, CNOT7, HNRNPH1, KRR1, PSMA8, CTNNA3, AP2A1, RPS19, NOC3L, RPL11, TMEM65, QPCTL, H2AC12, RAB13, AP3B1, BLVRA, U2AF2, CHD1, HNRNPC, MED19, MCAM, STAB1, RPL6, OXSM, DCTN2, MFAP1, TOP2B, CAVIN1, PLBD2, RPL24, EIF3F, EHD4, UQCRFS1, HNRNPU, HNRNPD, MATR3, MBP, ERO1A, SUCLA2, PLOD1, RASIP1, CBX3, TFB2M, HIP1, CORO1C, RPS14, NOP56, PLGRKT, DNAH6, RPL14, UBTF, EIF2S3B, PDIA3, PDLIM7, LMNB1, UGGT1, RPSA, STAT1, SDHB, HNRNPH3, ACSL3, RPS29, NUP205, CCT5, CCDC47, RPL4, MRPL49, PSMD5, ARCN1, BGN, PSMC6, CAAP1, RPL35, RBM25, RAB5A, PYCR2, PRSS3, VPS35, RPS7, SART1, RPS17, RPL18A, PSMB10, DDX3Y, NIFK, C1QBP, TRIM28, RPL3, RPL8, EIF1AX, SUMF2, RAB18, TRA2B, MCM5, NOP16, DDX50, SLC25A5, CCN1, RPL18, TOR1AIP2, TSPO, SMARCE1, SUN2, CGNL1, CPSF6, NEFL, RARS1, PPIB, TOMM40, LMAN2, MRRF, GIMAP4, HSPB1, RPL38, PSMD6, MMRN1, P3H4, PRPF31, MSN, PSMC4, NCSTN, RAB35, PCBP2, AGPS, RANBP2, COL4A2, FAHD1, JAK1, NSUN2, RAP2B, HNRNPA0, RAB11B, TUBB, PLS3, HADHB, CAND1, GATAD2B, ACTG1, RALY, DDX1, MYO1D, HSD17B10, SRSF6, CWC22, PECAM1, H1-1, SF3B3, BPNT2, EEF1E1, SUB1, TUBB4B, MYL12A, IARS1, NCAM1, AP3B2, SNW1, RPS3, TIMM44, THRAP3, NAP1L1, RAB1B, HDHD5, PSMB2, TJP2, RPL36, MYL6, CALU, RPL27A, STOML2, SLC3A2, SRRT, CRNKL1, TOR1AIP1, CSNK2A2, RPS3A, ATP5PO, DPM1, RAE1, HMGN1, MTA1, HNRNPA3, RCN1, MYOF, PRDX4, TUBA1B, USP39, RPS23, FERMT3, RPL36AL, EIF3I, UFL1, DDX46, TOP1, SCARB2, NDUFV2, TPR, SSRP1, ATP5PD, SAR1A, PRDX2, IQGAP1, PSMD11, CTNNB1, ERBIN, FIP1L1, HDAC1, MTHFD1, PSMA6, DDX21, GLYR1, STOM, ERAP1, MOGS, UTP15, BMP15, PRPF8, MAP1B, KANK2, RPL22L1, H2AZ2, SMARCC1, HDAC2, RACK1, CLTC, PLOD2, EMC2, AKAP9, TOR1A, LDHA, SLC25A10, TMEM109, SRSF7, CCAR2, PPP1CA, HSPA2, RBBP7, RPL17, FKBP11, HSP90B1, PSMD14, PRPF40A, TMCO1, DARS1, RPL21, FAM120A, INA, PSMA2, ISOC2, NDUFS2, TUBA4A, TRMT10C, STXBP3, TIMM23, H2BC3, RAB2B, LMNA, TMT1A, RPL10L, ANXA2, CKAP5, NDUFS8, HSPA1L, DDX17, CDC5L, RPL32, SF3B6, COLGALT1, RPS15, SNRPD1, SUCLG1, ALG1, U2SURP, SLC25A3, RPL27, CUL4A, IGF2BP1, TMEM33, EIF3A, PNN, H1-5, OCIAD2, CANX, NDUFA5, DHX37, SERPINH1, ARL1, PI4KA, HSPD1, VAT1, GNB2, CFL1, RPL28, RBM17, SRSF3, RPL12, HSPA1B, SRSF1, SNRPD2, ANPEP, RRS1, MLEC, EPB41L3, RPL35A, RPL37A, EPPK1, ALDH7A1, TIMM50, ACSL4, AP2B1, HSD17B4, CLU, SSBP1, TLE2, RTRAF, TUBB2A, FAU, RRBP1, RPS11, PURB, RPL10, GANAB, CHERP, AIMP2, TAOK2, FLNA, VIM, HSP90AB1, SRSF5, NOP58, NPEPPS, SRP68, PRXL2A, THBS1, SRPRB, CCT6A, SNRNP200, NFIC, RPS10, DOCK9, NES, CNDP2, ELAVL1, PDIA4, COPE, ACTR1B, TCP1, RBM8A, IGF2BP3, FASN, SFXN1, ATP1A3, RPS15A, FMR1, C19orf53, ENO3, THOC2, ATAD2, ITGA5, NXF1, ATP5F1B, SYNCRIP, SNRPB, YWHAE, RRAS2, HNRNPM, AAR2, DDX39B, ALOX12B, SNRPE, GAPDHS, H2BC9, GSTK1, LUC7L3, GLS, SNRPA1, DYNLT1, MRPS28, H1-2, ATP5F1C, OAT, RAN, P4HB, EIF4G2, SRSF8, KTN1, HYOU1, ATAD3A, PIP4K2B, PGAM5, PSMA5, YWHAZ, CCAR1, TUFM, RBBP4, PRMT1, RPL13, DHX9, DNM1L, MTHFD1L, RBM22, CAVIN2, CD109, AQR, ALYREF, BCLAF1, RTCB, TRIP12, IGL, RPL22, PLEC, PCBP1, GRPEL1, PSMB8, SAP18, KPNA2, MANF, PCYOX1, HNRNPCL2, HDLBP, YWHAQ, HMGN2, UBA52, COPB1, SMCHD1, VAPA, FLNB, PPIA, TOMM22, GMPS, CPNE2, MTA2, CYCS, TCOF1, SFPQ, CAV1, NDUFA10, FLOT1, TSLIG3A, WDR77, BMX, LRRC59, EIF4A1, PSMB5, RAB2A, OPA1, KIF5B, SLC25A1, OSBPL8, HABP4, NUP93, CALR, CDC42, RPL31, H4C1, SRRM1, ACTC1, ESYT2, EEF1A1, CHD4, PLXND1, ACADVL, THOC1, TMEM80, RPS16, SRPX, PSMB7, PTBP1, LONP1, HSPG2, HNRNPH2, TUBB4A, LOC102724594, PSMD2, SRP72, RPL29, HSD17B12, HSP90AA1, LUC7L2, ERGIC1, EFTUD2, TAF4, RPS20, ITGB1, PSMB6, MCCC1, FN1, ENO1, NUP160, ILF2, SEC22B, BUD31, SRP14, GNAS, PTPN14, CCDC124, XPO1, EIF3K, ACOT9, TRAP1, RPS9, MRPL9, FKBP5, GNL3, XRCC6, VDAC1, PRKDC, HADHA, RPLP2, EIF3C, GNAI2, PSMA4, NOL6, SSR3, SEC11A, AP2A2, DDX52, PABPN1, NR2F2, RPL19, THOC6, PPP2R2A, RPS8, RAB5B, EEF2, KPNB1, RBM14, NPM1, LMAN1, DDX39A, RPL23, EEF1D, CDSN, MESD, MAGOH, CTNND1, LARS1, RAB1A, ATRX, DDX23, PSMA7, WDR43, IKBIP, P3H3, ZC3HAV1, EHD2, CYFIP1, MICOS13, HEATR1, PSMD12, G6PD, YBX3, PCNA, RPL7A, IFITM3, UPF1, CHD3, RPL7, SLC25A13, CSNK2A1, PLP2, RIOK1, RPS2, XRCC5, GPX1, CDC40, ATP5F1D, SDF2, KARS1, RPL5, SPTLC2, AFDN, RUVBL1, H1-0, HNRNPA1, AQP1, EIF3B, HNRNPAB, RALB, ERLIN2, NDUFA9, RALA, NOM1, PSMA3, ILF3, GIT1, DES, PIP4K2A, EEF1B2, PSMD1, ARF6, UQCRC2, DHX30, TGFB1, MGST3, ACOT7, TXNDC5, HSPA8, MRPS23, ATP6V1C1, KNG1, ARF4, FNDC3A, PSMC1, CAPZA1, ZNF706, ATL3, NUBP2, MYBBP1A, HHIP, EIF3H, EPRS1, PYCR1, PSMA1, PRPF6, RCN2, LACTB, CDK11A, SRPRA, RAB6A, TEX10, GPX8, SND1, RPL23A, RPS13, RPS4X, RPN2, ACTN2, KRTCAP2, PRPF19, SEC63, DRG1, MBD2, SIN3A, MCM4, PRPH, PLOD3, PSMC5, RAB3A, PDIA6, FTSJ3, MRPS27, EFEMP1, DAD1, MAP2K1, CD2BP2, RPL26, SPTLC1, TJP1, EIF4A3, MRPL1, THOC3, RPL26L1, TMA16, NOMO3, AHSA1, MTA3, PRPF38A, DNAJB11, PUF60, PDIA5, SERPINE1, PROCR, FBL, ZW10, RAB10, SLC25A6, UBE2D2, NUP88, C3, USP7, SERBP1, MTMR10, DHX38, SMARCC2, S100A10, TUBA1C, RPLP1, AHNAK, PHB2, H3C15, EXOC2, TMPO, TNPO1, ALDH18A1, DNAJC10, PHB1, PCMT1, NDUFS1, ACAT1, HMGA1, CHCHD3, PDZD8, NHP2, HBA1, MYH10, SPTAN1, ALDH2, VAPB, NSDHL, SNRPD3, PSMC2, VDAC3, CDC23, ATP1B3, MMP14, LGALS1, MCM7, ATP1A1, NAT10, MRPS35, PRKACA, SDF2L1, ANXA5, RPL10A, TUBGCP3, AP1M1, SRSF10, FKBP3, TUBGCP2, PPIL4, TGM2, POR, DNAJB4, SLC25A11, DNAJA2, ACACA, KIF5A, SPTBN1, PRMT5, PSMD3, MRPL14, CHPF2, PKM, CRIP2, CAPNS1, RPS25, ATP5MF, NUDT21, MACF1, LMNB2, HERC2, TMEM126A, DDX5, KHDRBS1, ACAD9, TRIM21, RPL9, EEF1G, LIMA1, ACTA2, PTRH2, IDH2, TLN1, ATP5PB, TMEM43, PYGB, HNRNPA2B1, SSR4, NEFM, SRSF9, RPS27, DNAJA1, COPG1, GFAP, NRP1, ACAA1, BDH1, NT5DC2, CTNNA1, ERLIN1, DHX15, PON2, OGDH, NCBP1, DDX6, TUBB6, YBX1, ATP5F1A, GTPBP4, PIP, RPL15, HNRNPA1L2, IMPDH2, RAD50, CAMK2D, TMX3, RBMX, PRDX6, MMRN2, RPN1, ARHGEF7, PUM3, RAB5C, NRAS, SRRM2, HP1BP3, IPO9, AP3D1, CPSF7, PRDX1, CSNK2B, CNN2, RPS18, IPO5, CRYBG3, VDAC2, CEBPZ, SH3BP4, CYB5R3, DNAJC13, C11orf98, RPS4Y1, PAXBP1, TPP1, EXT2, PRDX3, FNDC3B, NIF3L1, KLHL7, RPS24, DDX47, HNRNPF, SRSF11, CNP, ANXA1, TXN, RBM39, G3BP2, ECI2, DYNC1H1, RAB32, DNAJC3, LDHB, CBX5, FXR1, RAB7A, HSPA5, ARHGAP17, CCT4, SAR1B, VCP, ACTN4, RPS6, USP10, PSMD7, CCT7, RPS19BP1, RHOG, PSMB4, SNRNP40, SLC25A4, VWF, HNRNPR, LYAR, HBB, AP1B1, MVP, RAB3B, CAPN1, RARS2, FOCAD, MACROH2A1, GIMAP1, PSMB3, PC, SSR1, PDCD11, HNRNPL, HSDL2, ATP5MG, GATAD2A, PDIA2, TACC2, THOC5, C4A, AGK, POLR1F, CAV2, IFI16, GNG12, DSTN, TARDBP, GAPDH, GGCT, LGMN, THBS2, RPS26, FAM32A, PSMB1, CENPV, DDOST, LAMP2, RAC2, NUCLEOLIN, KCTD12, TUBB2B, RPLP0, TLE3, PCCA, APMAP, CNN3, SF3B1
